Paper: PMC9650055 (part 1 of 2)
Gene lists read by software from the paper's tables and supplementary files (Rummagene). Names were converted to human gene symbols, whatever the organism studied; row order is not kept.

Column: mmc2.xlsx-List_of_proteins-Unnamed_3
Caption: Supplemental Table S4
Genes (182): A2M, ABI3BP, ACLY, ACTN1, ADAMTS1, ADAMTS12, ADAMTSL1, AGRN, AK1, ALCAM, ALDOA, ANGPTL2, ANPEP, ANXA2, APLP2, APOE, APP, ATP5F1B, AXL, BASP1, C1R, C1S, C3, C4A, CAND1, CANT1, CAPZA2, CCN1, CCT8, CD14, CD248, CFB, CFH, CHI3L1, CHI3L2, CLIC4, CLSTN3, CLU, CNDP2, CNN2, COL16A1, COL18A1, COL1A1, COL5A1, COL7A1, CPXM1, CSF1, CSPG4, CST3, CTSA, CTSB, CTSC, CTSD, CTSL, CTSS, CTSZ, CXCL1, CXCL10, CXCL6, CXCL9, DCN, DYNC1H1, ERAP1, ERAP2, FASN, FBN2, FST, FSTL3, FTH1, FUCA2, GAA, GAPDH, GAS1, GDF15, GPC1, GPC4, GSR, HBB, HDGF, HEXB, HGF, HMCN1, HMGA1, HSP90AA1, HSPA8, HSPG2, ICAM1, ICOSLG, IGFBP3, IGFBP6, IL33R, INHBA, ITIH2, ITIH3, LAMA5, LDHB, LDLR, LGALS3BP, LGMN, LOXL1, LOXL3, LOXL4, LRP1, LTA4H, LTBP2, MAN2A1, MARCKSL1, MBP, MDH1, MDK, MEGF10, MFGE8, MMP1, MMP13, MMP2, MMP3, MVP, MXRA8, NAMPT, NID1, NME1, NPC2, NRCAM, NTM, NTN1, OLFML2A, OLFML3, PAMR1, PAPPA, PARK7, PDAP1, PGAM1, PGK1, PLG, PLOD1, POSTN, PRCP, PRDX1, PSAP, PSMC3, PSME1, PTGDS, PTX3, QSOX1, RARRES1, SELENOP, SEMA3C, SEMA7A, SERPINA3, SERPINB7, SERPINC1, SERPINE1, SERPINE2, SERPINH1, SFRP2, SFRP4, SGSH, SIAE, SLIT2, SOD2, SRGN, SULF2, SVEP1, TAGLN2, TARS1, TFPI, TFPI2, TGFB2, TIMP1, TIMP2, TMEM132A, TNC, TNFAIP2, TNFAIP6, TPT1, TXN, UGP2, VAT1, VCAM1, VCL, VCP, YBX1

Column: mmc5.xlsx-Proteins_Control_astrocyte_1-Gene_Symbol
Caption: Supplemental Table S7
Genes (563): A2M, ACLY, ACTBL2, ACTC1, ACTG1, ACTN1, ACTN4, ACTR2, ACTR3, ADAM9, ADAMTS1, ADAMTS12, ADAMTSL1, ADAMTSL4, ADH5, AEBP1, AGRN, AHCY, AHNAK, AHSG, AK1, AKAP12, ALB, ALCAM, ALDOA, ALDOC, ANGPT1, ANGPTL2, ANGPTL4, ANXA1, ANXA2, ANXA5, AP2A1, AP2B1, APLP2, APOE, APP, ARCN1, ARG1, ARHGDIA, ARHGEF17, ARPC1B, ARPC2, ASPSCR1, ATF6B, ATP5F1B, ATP6AP2, ATRN, AXL, B4GALT1, BASP1, BGN, BMP1, BTD, C1QBP, C1R, C1S, C3, C7, CALD1, CALR, CALU, CAND1, CANT1, CAP1, CAPG, CAPNS1, CAPRIN1, CAPZA1, CAPZA2, CAPZB, CARS1, CASP14, CAST, CBX1, CCBE1, CCDC80, CCL2, CCN1, CCN2, CCT2, CCT3, CCT4, CCT6A, CCT8, CD109, CD248, CD2AP, CD44, CDC37, CDH11, CDH2, CFH, CFI, CFL2, CHRDL1, CKB, CLIC1, CLIC4, CLSTN1, CLSTN2, CLSTN3, CLTC, CLU, CNBP, CNN2, CNN3, COL11A1, COL12A1, COL14A1, COL16A1, COL18A1, COL1A1, COL1A2, COL3A1, COL4A2, COL4A5, COL5A1, COL5A2, COL6A1, COL6A2, COL6A3, COPB2, CORO1C, COTL1, CPE, CRIM1, CRIP2, CRK, CSF1, CSPG4, CSRP1, CSRP2, CST3, CSTB, CTHRC1, CTSA, CTSB, CTSC, CTSZ, CTTN, CXCL1, CXCL12, DAG1, DBNL, DCD, DCN, DDB1, DDX39B, DENR, DKK3, DPP7, DPYSL2, DPYSL3, DSG2, DSP, DSTN, DYNC1H1, ECM1, EDIL3, EEF1A1, EEF1B2, EEF1G, EEF2, EFEMP1, EFEMP2, EIF3B, EIF4A1, EMILIN1, ENO1, ERAP1, ESD, EWSR1, EXT2, F2, FABP5, FAM20C, FAS, FASN, FBLN1, FBLN2, FBN1, FBN2, FGFR1, FGL2, FHL1, FHL2, FKBP10, FKBP1A, FKBP9, FLNA, FLNB, FLNC, FN1, FNDC1, FSCN1, FST, FSTL1, FSTL3, FSTL5, FTH1, FUCA1, GAA, GALNT10, GALNT2, GALNT5, GAPDH, GAS6, GBP1, GDF15, GDI1, GDI2, GLG1, GNS, GOLM1, GOLM2, GOT2, GPC1, GPNMB, GREM1, GRN, GSN, GSR, GSTP1, H1-0, H1-3, H1-5, H2BC18, HBB, HDGF, HEBP2, HEXA, HEXB, HLA-A, HMCN1, HMGA1, HMGA2, HMGB1, HMGB2, HMGB3, HNRNPA1, HNRNPA2B1, HNRNPA3, HNRNPAB, HNRNPC, HNRNPD, HNRNPF, HNRNPK, HNRNPU, HSP90AA1, HSP90AB1, HSP90B1, HSPA13, HSPA1A, HSPA4, HSPA5, HSPA8, HSPD1, HSPE1-MOB4, HSPG2, HTRA1, HYDIN, ICAM1, IDH1, IGFBP2, IGFBP3, IGFBP4, IGFBP5, IGFBP6, IGFBP7, ILF2, ILF3, INS-IGF2, IQGAP1, ISG15, ITGB1, ITGBL1, ITIH2, ITIH3, KPLCE, KPNA3, KPRP, KRT1, KRT10, KRT14, KRT16, KRT2, KRT31, KRT33B, KRT5, KRT75, KRT78, KRT84, KRT9, LAMA4, LAMA5, LAMB1, LAMB2, LAMC1, LAMP2, LASP1, LDHA, LDHB, LGALS1, LGALS3BP, LMAN2, LMNA, LMNB2, LOX, LOXL2, LOXL3, LPP, LRP1, LRRC17, LRRFIP1, LTA4H, LTBP1, LTBP2, LTBP3, LTBP4, LTF, LUM, MACROH2A1, MAMDC2, MAN1A1, MAN2A1, MANBA, MAP1B, MAP3K14, MAP4, MAP7D1, MARCKS, MARCKSL1, MATN3, MBP, MDH1, MDH2, MEGF10, MEGF6, MFAP2, MFGE8, MMP1, MMP13, MMP2, MRC2, MSN, MTAP, MTDH, MVP, MX1, MXRA5, MYH9, MYL12A, MYL6, MYLK, NAMPT, NAP1L1, NBL1, NDNF, NEO1, NIBAN2, NID1, NID2, NME1, NNMT, NPEPPS, NRBP1, NRCAM, NRP1, NRP2, NT5E, NTN1, NUCB1, NUCKS1, NUCLEOLIN, OAF, OLFML2A, OLFML2B, OLFML3, P4HB, PABIR3, PAFAH1B1, PAICS, PALLD, PAM, PAMR1, PAPLN, PAPPA, PARK7, PCBP1, PCBP2, PCOLCE, PDAP1, PDGFC, PDIA3, PDIA4, PDIA6, PDLIM1, PEBP1, PEPD, PFN1, PGAM1, PGD, PGK1, PIP, PKM, PLAT, PLAU, PLD3, PLEC, PLOD1, PLOD2, PLS3, PLTP, PLXNA4, POLR2F, POSTN, PPIA, PPIB, PPIC, PRCP, PRDX1, PRDX2, PRDX3, PRDX4, PRDX5, PRDX6, PRKCSH, PROS1, PRSS23, PSAP, PSAT1, PSMB1, PSMB5, PSME1, PTGDS, PTK7, PTX3, PXDN, PYGB, QSOX1, RAP1B, RARRES1, RBMXL3, RBP1, RDX, RNH1, RPL22, RPL23A, RPL30, RPL6, RPLP0, RPLP2, RPS2, RPS27A, RPS28, RPS8, RPSA, RRAS, RRBP1, SACK1G, SDC1, SDC2, SDF4, SEC13, SEC23A, SEMA3C, SEMA5A, SERBP1, SERPINA3, SERPINB6, SERPINC1, SERPINE1, SERPINE2, SERPINF1, SERPINH1, SET, SFRP1, SFRP2, SFRP4, SGSH, SH3BGRL, SHFL, SLC25A42, SLC38A10, SNED1, SOD1, SOD2, SORT1, SPARC, SPOCK1, SPTAN1, SRGN, SRPX, SRPX2, SSB, SSC5D, ST13, STIP1, STRN3, SUB1, SULF2, SYNCRIP, TAF15, TAGLN, TAGLN2, TCEAL3, TCP1, TENM3, TFPI, TFPI2, TGFB1, TGFB2, TGFBI, TGM2, THBS1, THBS2, THBS3, THBS4, TIMP1, TIMP2, TIMP3, TKT, TLN1, TMEFF2, TNC, TNFAIP6, TNFRSF1A, TPI1, TPM2, TPM3, TPM4, TPP1, TPT1, TRIM28, TRRAP, TUBA1A, TUBA1B, TUBB, TUBB4B, TXN, TXNRD1, U2AF2, UBA1, UFM1, UGP2, VASN, VAT1, VCAM1, VCAN, VCL, VCP, VEGFA, VEGFC, VIM, VPS35, VTN, VWA1, WARS1, WDR1, WDR81, WNT5A, XPNPEP1

Column: mmc5.xlsx-Proteins_Control_astrocyte_2-Gene_Symbol
Caption: Supplemental Table S7
Genes (567): A2M, ABI3BP, ACLY, ACO1, ACO2, ACTC1, ACTG1, ACTN1, ACTN4, ACTR1A, ACTR2, ACTR3, ADAMTS12, ADAMTSL1, ADH5, AEBP1, AGRN, AHCY, AHNAK, AHSG, AK1, AKAP12, ALB, ALCAM, ALDOA, ALDOC, ANGPT1, ANPEP, ANXA2, AP2B1, AP2M1, APLP2, APP, ARCN1, ARHGAP17, ARHGDIA, ARPC1A, ARPC2, ATF6B, ATP10B, ATP7A, ATP8B3, ATRN, AXL, B2M, B4GALT1, BASP1, BCAM, BGN, BMP1, BSG, BTD, C1QBP, C1R, C1S, C3, C7, CADM1, CALD1, CALR, CALU, CAND1, CANT1, CAP1, CAPG, CAPZA1, CAPZA2, CAPZB, CAST, CAT, CCBE1, CCDC80, CCN1, CCN2, CCT2, CCT3, CCT4, CCT6A, CCT7, CCT8, CD109, CD248, CD2AP, CD44, CDC37, CDH11, CDH13, CDH2, CDH6, CDK8, CDV3, CFH, CFI, CFL2, CHRDL1, CILP2, CIRBP, CKB, CLIC1, CLIC4, CLN5, CLSTN1, CLSTN2, CLSTN3, CLTC, CLU, CNBP, CNN2, CNN3, COL11A1, COL12A1, COL14A1, COL16A1, COL18A1, COL1A1, COL1A2, COL2A1, COL3A1, COL4A2, COL4A5, COL5A1, COL5A2, COL6A1, COL6A2, COL6A3, COL8A1, COPB2, CORO1C, COTL1, CPE, CRIM1, CRIP2, CRK, CSF1, CSPG4, CSRP1, CSRP2, CST3, CSTB, CTHRC1, CTSA, CTSB, CTSC, CTSF, CTSZ, CTTN, CXCL12, DAG1, DBN1, DCD, DCN, DCTN1, DENR, DGKD, DHX15, DKK3, DLD, DNASE2, DPP3, DPYSL2, DPYSL3, DSG2, DZANK1, ECM1, EDIL3, EEA1, EEF1A1, EEF1B2, EEF1G, EEF2, EFEMP1, EFEMP2, EIF3B, EIF4A1, EIF6, EMILIN1, ENO1, ENPP2, EPRS1, EWSR1, EXTL2, FABP5, FAM20C, FAS, FBLN1, FBLN2, FBN1, FBN2, FBXO11, FERMT2, FGFR1, FGL2, FHL1, FHL2, FKBP10, FKBP1A, FKBP3, FKBP9, FLNA, FLNB, FLNC, FN1, FNDC1, FSCN1, FST, FSTL1, FSTL3, FSTL5, FTH1, FUCA1, GAA, GALNT2, GALNT5, GAPDH, GAS6, GDF15, GDI1, GDI2, GLB1, GLG1, GNAS, GOLM1, GOT2, GPC1, GPR183, GREM1, GRN, GSN, GSR, GSTP1, H1-0, H1-3, H1-5, H2BC18, HAPLN1, HBB, HDGF, HEBP2, HEG1, HEXA, HEXB, HMCN1, HMGA1, HMGA2, HMGB1, HMGB2, HNRNPA1, HNRNPA2B1, HNRNPA3, HNRNPAB, HNRNPC, HNRNPD, HNRNPK, HNRNPU, HSP90AA1, HSP90AB1, HSP90B1, HSPA13, HSPA1L, HSPA4, HSPA5, HSPA8, HSPB1, HSPE1-MOB4, HSPG2, HTR2C, HTRA1, ICAM1, IDH1, IDS, IGFBP2, IGFBP3, IGFBP4, IGFBP5, IGFBP6, IGFBP7, ILF2, ILF3, INS-IGF2, IQGAP1, IRAK2, ITGA1, ITGA3, ITGB1, ITGBL1, ITIH2, KCTD12, KDM3B, KRT1, KRT10, KRT14, KRT16, KRT17, KRT2, KRT5, KRT6C, KRT9, LAMA2, LAMA4, LAMA5, LAMB1, LAMB2, LAMC1, LAMP2, LASP1, LDHA, LDHB, LGALS1, LGALS3BP, LGMN, LMAN2, LMBRD2, LMNA, LMNB1, LMNB2, LOX, LOXL1, LOXL2, LOXL3, LPP, LRCH2, LRP1, LRRFIP1, LTAP1, LTBP1, LTBP2, LTBP3, LTBP4, LTF, LUM, MACROH2A1, MAMDC2, MAN2A1, MANBA, MAP1B, MAP4, MAP7D1, MARCKS, MARCKSL1, MBP, MDH1, MDH2, MEGF10, MEGF6, MFAP2, MFGE8, MMP1, MMP13, MMP2, MRC2, MSN, MTDH, MXRA5, MYH9, MYL12A, MYL6, MYLK, NAGLU, NAP1L1, NBL1, NHERF1, NIBAN2, NID1, NID2, NME1, NNMT, NPEPPS, NPM1, NRCAM, NRP1, NRP2, NSFL1C, NT5E, NTM, NTN1, NUCB1, NUCKS1, NUCLEOLIN, OLFML2A, OLFML2B, OLFML3, P4HB, PA2G4, PAFAH1B1, PALLD, PAM, PAMR1, PAPLN, PAPPA, PARK7, PCBP1, PCBP2, PCOLCE, PDAP1, PDGFC, PDGFRL, PDIA3, PDIA4, PDIA6, PDLIM1, PDLIM4, PDLIM7, PDS5A, PEBP1, PFN1, PFN2, PGAM1, PGD, PGK1, PGM1, PHPT1, PIK3IP1, PKM, PLAT, PLAU, PLD3, PLEC, PLOD1, PLS3, PLTP, PLXNA1, POSTN, PPIA, PPIB, PPIC, PRCP, PRDX1, PRDX3, PRDX5, PRDX6, PREP, PROS1, PRSS23, PSAP, PSMB3, PSMB4, PSMD9, PTGDS, PTGR1, PTK7, PTN, PTX3, PXDN, PYGB, QSOX1, RAD23B, RARRES1, RBMX, RBP1, RCN1, RNH1, RPL22, RPL4, RPLP0, RPS27A, RPS28, RPS3, RRBP1, RSL1D1, SARDH, SCN11A, SCRN1, SDC1, SDC2, SDF4, SEC13, SEC23A, SEMA3C, SERBP1, SERPINA3, SERPINB6, SERPINC1, SERPINE1, SERPINE2, SERPINF1, SERPINH1, SFRP1, SFRP2, SFRP4, SH3BGRL, SH3BGRL3, SHFL, SLC38A10, SLC39A10, SLIT3, SND1, SNED1, SNRNP70, SOD1, SOD3, SORT1, SPARC, SPOCK1, SPTAN1, SRGN, SRPX, SRPX2, SSB, SSC5D, STIP1, STON2, SULF2, SYNCRIP, TAF15, TAGLN, TAGLN2, TBCA, TCP1, TENM3, TFPI, TGFB1, TGFB2, TGFBI, TGFBR2, TGM2, TGOLN2, THBS1, THBS2, THBS3, THBS4, TIMP1, TIMP2, TIMP3, TKT, TLN1, TMEFF2, TNC, TNFAIP6, TNFRSF1A, TOP1, TOP2A, TPI1, TPM2, TPM3, TPM4, TPT1, TRHDE, TRIM28, TUBA1A, TUBA1C, TUBAL3, TUBB, TUBB2A, TUBB3, TXN, TXNDC17, TXNRD1, UBA1, UGGT1, UGP2, VASN, VAT1, VCAM1, VCAN, VCL, VCP, VEGFA, VEGFC, VIM, VPS35, VTN, VWA1, WARS1, WDR1, WNT5A, XPNPEP1, ZYX

Column: mmc5.xlsx-Proteins_Control_astrocyte_3-Gene_Symbol
Caption: Supplemental Table S7
Genes (654): A2M, AARS1, ABI3BP, ABO, ACLY, ACO1, ACO2, ACOT7, ACTB, ACTBL2, ACTC1, ACTN1, ACTN4, ACTR1A, ACTR2, ACTR3, ADAM9, ADAMTS1, ADAMTS12, ADAMTSL1, ADH5, AEBP1, AGRN, AHCY, AHNAK, AHSG, AK1, AKAP12, ALB, ALCAM, ALDOA, ALDOC, ANGPT1, ANGPTL2, ANGPTL4, ANPEP, ANXA1, ANXA2, ANXA5, AP2A1, AP2B1, AP2M1, AP3B2, APEX1, APLP2, APOA1, APOE, APP, ARCN1, ARF5, ARHGDIA, ARHGEF17, ARPC1B, ARPC2, ARPC3, ATP10B, ATP5F1B, ATP6V1A, ATRN, AXL, B4GALT1, BASP1, BCAM, BGN, BMP1, BSG, BTD, C1R, C1S, C3, C7, CADM1, CALD1, CALR, CALU, CAND1, CANT1, CAP1, CAPG, CAPN1, CAPN2, CAPZA1, CAPZA2, CAPZB, CAST, CBX1, CCBE1, CCDC80, CCL2, CCN1, CCN2, CCT2, CCT3, CCT4, CCT6A, CCT7, CCT8, CD109, CD163L1, CD248, CD44, CD63, CDC37, CDH11, CDH13, CDH2, CFH, CFI, CFL2, CHI3L2, CHID1, CHRDL1, CHST3, CIITA, CILP2, CKAP4, CKB, CLIC1, CLIC4, CLN5, CLSTN1, CLSTN2, CLSTN3, CLTC, CLU, CNBP, CNDP2, CNN2, CNN3, COL11A1, COL12A1, COL14A1, COL16A1, COL18A1, COL1A1, COL1A2, COL3A1, COL4A2, COL4A5, COL5A1, COL5A2, COL6A1, COL6A2, COL6A3, COL8A1, COPA, COPB1, COPB2, CORO1C, COTL1, CP, CPE, CRIM1, CSE1L, CSF1, CSPG4, CSRP1, CSRP2, CST3, CSTB, CTHRC1, CTSA, CTSB, CTSC, CTSF, CTSZ, CTTN, CXCL12, CYB5R3, DAG1, DARS1, DCBLD2, DCN, DCTN2, DDB1, DDX21, DENR, DKK3, DLD, DNASE2, DPP3, DPP7, DPYSL2, DPYSL3, DSG2, DSTN, DYNC1H1, DZANK1, ECM1, EDIL3, EEF1A1, EEF1G, EEF2, EFEMP1, EFEMP2, EIF3B, EIF4A1, EIF6, EMILIN1, ENO1, ENPP2, ERAP2, ESD, EWSR1, EXT1, EXT2, EXTL2, EZR, F13A1, FAH, FAM20C, FASN, FBLN1, FBLN2, FBN1, FBN2, FERMT2, FGFR1, FHL1, FKBP10, FKBP1A, FKBP3, FKBP9, FLNA, FLNB, FLNC, FN1, FNDC1, FSCN1, FST, FSTL1, FSTL5, FTH1, FUCA1, FUCA2, G6PD, GAA, GALNT1, GALNT10, GALNT2, GALNT5, GAPDH, GAS6, GBE1, GDF15, GDI1, GDI2, GLB1, GLG1, GLOD4, GLT8D1, GLUD1, GNAI2, GNS, GOLM1, GOT1, GOT2, GPC1, GPNMB, GREM1, GRN, GSN, GSR, GSTP1, H1-0, H1-3, H1-5, H2BC18, HAPLN1, HBB, HEBP2, HEG1, HEXA, HEXB, HK1, HLA-A, HMCN1, HMGA1, HMGA2, HMGB1, HNRNPA1, HNRNPA2B1, HNRNPA3, HNRNPAB, HNRNPC, HNRNPD, HNRNPH1, HNRNPH3, HNRNPK, HNRNPR, HNRNPU, HSP90AA1, HSP90AB1, HSP90B1, HSPA13, HSPA1A, HSPA4, HSPA5, HSPA8, HSPB1, HSPD1, HSPE1-MOB4, HSPG2, HTRA1, ICAM1, IDH1, IGFBP2, IGFBP3, IGFBP4, IGFBP5, IGFBP6, IGFBP7, ILF2, ILF3, INS-IGF2, IPO9, IQGAP1, ISG15, ITGA3, ITGAV, ITGB1, ITGBL1, ITIH2, KCTD12, KPNA3, KPNB1, KRT1, KRT10, KRT2, KRT9, LAMA2, LAMA4, LAMA5, LAMB1, LAMB2, LAMC1, LAMP1, LAMP2, LARS1, LASP1, LDHA, LDHB, LGALS1, LGALS3BP, LGMN, LMAN2, LMNA, LMNB1, LMNB2, LOX, LOXL1, LOXL2, LOXL3, LRP1, LRRC17, LTBP1, LTBP2, LTBP3, LTBP4, LTF, LUM, MACROH2A1, MAMDC2, MAN1A1, MAN2A1, MANBA, MAP1B, MAP4, MAP7D1, MARCKS, MARCKSL1, MBP, MDH1, MDH2, MEGF10, MET, MFAP2, MFGE8, MMP1, MMP13, MMP19, MMP2, MRC2, MSN, MTDH, MVP, MXRA5, MYH9, MYL6, MYLK, NACA, NAGK, NAGLU, NAMPT, NAP1L1, NARS1, NBL1, NEO1, NEU1, NIBAN2, NID1, NID2, NME1, NNMT, NONO, NPEPPS, NPM1, NRCAM, NRP1, NRP2, NT5E, NTM, NTN1, NTN4, NUCB1, NUCKS1, NUCLEOLIN, NUP188, OLFML2A, OLFML2B, OLFML3, OSBP2, P4HB, PAFAH1B1, PALLD, PAM, PAMR1, PAPLN, PAPPA, PARK7, PCBP1, PCBP2, PCCA, PCOLCE, PDAP1, PDCD1LG2, PDGFC, PDGFRL, PDIA3, PDIA4, PDIA6, PDLIM1, PDLIM7, PEBP1, PFN1, PGAM1, PGD, PGK1, PGM1, PKM, PLAT, PLAU, PLBD2, PLD3, PLEC, PLOD1, PLOD3, PLS3, PLTP, PLXNB2, POSTN, PPA1, PPHLN1, PPIA, PPIB, PPIC, PPP1CA, PPP2R1A, PPP4R4, PRCP, PRDX1, PRDX2, PRDX3, PRDX6, PREP, PRKCSH, PROS1, PRSS23, PSAP, PSAT1, PSMA2, PSMA7, PSMB1, PSMB3, PSMB4, PSMB5, PSMB6, PSMC3, PSMD12, PSME1, PTGDS, PTGR1, PTK7, PTN, PTPRG, PTX3, PVR, PXDN, PYGB, PYGL, QSOX1, RAB1A, RAB7A, RAD51D, RARRES1, RBMX, RBP1, RNH1, RP1, RPL19, RPL23A, RPL4, RPLP0, RPLP1, RPS2, RPS27A, RPS28, RPS3, RPS4X, RPS8, RRAS, RRBP1, RSL1D1, RTN4, SCRN1, SCUBE3, SDC1, SDC2, SDF4, SEC13, SEC22B, SEC23A, SEC24C, SELENBP1, SEMA3C, SEMA7A, SERPINA3, SERPINB6, SERPINC1, SERPINE1, SERPINE2, SERPINF1, SERPING1, SERPINH1, SFPQ, SFRP1, SFRP2, SFRP4, SGSH, SH3BGRL, SHFL, SIAE, SLC38A10, SLC39A10, SLIT3, SND1, SNED1, SOD1, SOD2, SOD3, SORD, SORT1, SPARC, SPARCL1, SPOCK1, SPTAN1, SRGN, SRPX, SRPX2, SRSF1, SRSF7, SSB, SSC5D, ST13, STAT1, STIP1, STON2, SULF2, SUSD5, SYNCRIP, TAF15, TAGLN, TAGLN2, TBL1X, TBR1, TCEAL3, TCP1, TENM2, TENM3, TENM4, TFPI, TFPI2, TGFB1, TGFB2, TGFBI, TGFBR2, TGM2, THBS1, THBS2, THBS3, TIMP1, TIMP2, TIMP3, TKT, TLN1, TMEFF2, TMEM132A, TNC, TNFAIP6, TOP1, TOP2A, TPI1, TPM2, TPM3, TPM4, TPP1, TPT1, TRHDE, TRIM28, TUBA1A, TUBA1B, TUBAL3, TUBB, TUBB2A, TUBB3, TUBB4A, TXN, TXNDC17, TXNDC5, TXNRD1, UBA1, UFM1, UGP2, USP14, USP5, VASN, VAT1, VCAM1, VCAN, VCL, VCP, VEGFC, VIM, VPS26A, VPS35, VTN, VWA1, WARS1, WDR1, WDR38, WNT5A, XPNPEP1, ZNF215, ZSCAN18

Column: mmc5.xlsx-Proteins_Stimulated_astrocyte_1-Gene_Symbol
Caption: Supplemental Table S7
Genes (812): A2M, AARS1, ABI3BP, ACAA2, ACLY, ACO1, ACO2, ACOT7, ACTC1, ACTG1, ACTN1, ACTN4, ACTR1A, ACTR2, ACTR3, ADAM10, ADAM9, ADAMTS1, ADAMTS12, ADAMTSL1, ADAMTSL4, ADH5, ADSS2, AEBP1, AGRN, AHCY, AHNAK, AIFM1, AK1, AKAP12, ALB, ALCAM, ALDH2, ALDOA, ALDOC, ANGPT1, ANGPTL2, ANGPTL4, ANPEP, ANXA1, ANXA2, AP2A1, AP2B1, AP2M1, AP2S1, APEX1, APLP2, APOE, APP, ARCN1, ARF5, ARHGAP1, ARHGDIA, ARPC1A, ARPC2, ARSA, ARSB, ASAH1, ASNS, ATF6B, ATIC, ATP10B, ATP5F1B, ATP6AP2, ATP6V1A, ATP6V1B2, ATRN, AXL, B2M, B4GALT1, B4GALT5, BASP1, BBS7, BCAM, BCAT1, BGN, BLVRA, BMP1, BTD, C18orf54, C1QBP, C1R, C1RL, C1S, C2, C3, CADM1, CALD1, CALR, CAMK2B, CAND1, CANT1, CAP1, CAPG, CAPN1, CAPN2, CAPZA1, CAPZA2, CAPZB, CARS1, CAST, CAT, CBX1, CCBE1, CCDC80, CCL2, CCL5, CCN1, CCN2, CCT2, CCT3, CCT4, CCT6A, CCT7, CCT8, CD109, CD14, CD248, CD44, CD55, CD63, CD99L2, CDC16, CDC37, CDH11, CDH2, CEP250, CFH, CFI, CFL2, CHI3L1, CHI3L2, CHPF, CHRDL1, CHST15, CHST3, CKB, CLIC1, CLIC4, CLN5, CLSTN1, CLSTN2, CLSTN3, CLTC, CLU, CNBP, CNDP2, CNN2, CNN3, COL11A1, COL12A1, COL14A1, COL16A1, COL18A1, COL1A1, COL1A2, COL3A1, COL4A2, COL4A5, COL5A1, COL5A2, COL6A1, COL6A2, COL6A3, COL7A1, COL8A1, COPA, COPB1, COPB2, COPG1, CORO1C, CP, CPD, CPE, CPOX, CPQ, CPXM1, CRIM1, CS, CSF1, CSF3, CSPG4, CSRP1, CST3, CTHRC1, CTSA, CTSB, CTSC, CTSF, CTSS, CTSZ, CXCL1, CXCL10, CXCL11, CXCL12, CXCL2, CXCL5, CXCL6, CXCL9, DAG1, DARS1, DCBLD2, DCN, DCTN1, DCTN2, DDB1, DDX1, DDX17, DDX39B, DENR, DKK3, DLD, DNAJB11, DNASE2, DNPEP, DPP3, DPP7, DPYSL2, DPYSL3, DSG2, DSTN, DYNC1H1, DYNC1I2, DYNLL1, ECHDC1, ECHS1, ECM1, EDIL3, EEF1A1, EEF1G, EEF2, EFEMP1, EFEMP2, EFTUD2, EIF2S1, EIF2S3, EIF3B, EIF3CL, EIF4A1, EIF6, EMILIN1, EML4, ENO1, ENPP2, EPRS1, ERAP1, ERAP2, ESD, EWSR1, EXT2, EXTL2, EZR, FABP3, FAM20C, FASN, FBLN1, FBLN2, FBN1, FBN2, FBXO11, FERMT2, FGFR1, FH, FHL1, FHL2, FKBP10, FKBP1A, FKBP3, FKBP9, FLNA, FLNB, FLNC, FN1, FNDC1, FSCN1, FST, FSTL1, FSTL3, FSTL5, FTH1, FUCA1, FUCA2, FUT8, G6PD, GAA, GALNT1, GALNT10, GALNT2, GALNT5, GAP43, GAPDH, GART, GAS1, GAS6, GBA1, GBE1, GBP1, GBP2, GBP5, GCLC, GDF15, GDI1, GDI2, GGH, GLA, GLB1, GLG1, GLUD1, GNAI2, GNB1, GNPTG, GNS, GOLM1, GOT1, GOT2, GPC1, GPC4, GPC6, GPNMB, GREM1, GRN, GSN, GSR, GSTP1, GYG1, H1-0, H1-3, H1-5, H2BC18, HABP2, HAPLN1, HARS1, HBB, HDGF, HEG1, HEXA, HEXB, HGF, HK1, HLA-A, HLA-B, HLA-C, HMGA1, HMGA2, HMGB1, HMGB2, HMGB3, HNRNPA1, HNRNPA2B1, HNRNPA3, HNRNPAB, HNRNPC, HNRNPD, HNRNPH1, HNRNPK, HNRNPL, HNRNPR, HNRNPU, HSD17B10, HSP90AA1, HSP90AB1, HSP90B1, HSPA13, HSPA1A, HSPA4, HSPA5, HSPA8, HSPA9, HSPB1, HSPD1, HSPE1-MOB4, HSPG2, HSPH1, HTRA1, IARS1, ICAM1, ICOSLG, IDH1, IDH2, IDO1, IDS, IDUA, IFITM3, IGF2R, IGFBP2, IGFBP3, IGFBP4, IGFBP5, IGFBP6, IGFBP7, IL33R, IL4I1, IL6, IL7R, ILF2, ILF3, IMPA1, INHBA, INS-IGF2, IP6K2, IQGAP1, ISG15, ITGAV, ITGB1, ITIH1, ITIH2, ITIH3, KCTD12, KIF2A, KPNA3, KPNB1, KRABD3, KRT1, KRT10, KRT14, KRT2, KRT5, KRT9, KYNU, L3HYPDH, LAMA2, LAMA4, LAMA5, LAMB1, LAMB2, LAMC1, LAMC2, LAMP1, LAMP2, LAP3, LASP1, LDHA, LDHB, LGALS1, LGALS3, LGALS3BP, LGMN, LMAN2, LMNA, LMNB2, LOX, LOXL1, LOXL2, LOXL3, LOXL4, LPP, LRP1, LRRC17, LTA4H, LTBP1, LTBP2, LTBP3, LTBP4, LTF, LUM, MAMDC2, MAN1A1, MAN2A1, MAN2B1, MANBA, MAP1B, MAP4, MAP7D1, MARCKS, MARCKSL1, MAT2A, MBTPS1, MDH1, MDH2, MEGF10, MET, MFAP2, MFGE8, MGAT1, MMP1, MMP13, MMP19, MMP2, MMP3, MRC2, MSN, MTAP, MTDH, MVP, MX1, MXRA5, MXRA8, MYH9, MYL6, MYLK, MYO1B, MYT1L, NAGA, NAGK, NAGLU, NAMPT, NAP1L1, NARS1, NBL1, NIBAN2, NID1, NID2, NME1, NME1-NME2, NNMT, NPEPPS, NPM1, NPTX1, NRCAM, NRP1, NRP2, NT5E, NTM, NTN1, NTN4, NUCB1, NUCKS1, NUCLEOLIN, NUP37, NXN, OAF, OLFML2A, OLFML2B, OLFML3, ORM1, OSBP2, OSMR, OTUB1, OXCT1, P4HB, PA2G4, PABPC1, PACSIN1, PAFAH1B1, PAICS, PALLD, PAM, PAMR1, PAPLN, PAPPA, PARK7, PCBP1, PCBP2, PCOLCE, PDAP1, PDCD1LG2, PDCD6IP, PDE8A, PDGFC, PDGFD, PDIA3, PDIA4, PDIA6, PDLIM1, PDLIM4, PEBP1, PFKP, PFN1, PGAM1, PGD, PGK1, PGM1, PGM3, PKM, PLA2G15, PLAT, PLAU, PLAUR, PLBD2, PLCB3, PLD3, PLEC, PLOD1, PLOD2, PLOD3, PLS3, PLTP, PLXNB2, POSTN, PPA1, PPIA, PPIB, PPIC, PPP1CA, PPP2R1A, PRCP, PRDX1, PRDX2, PRDX3, PRDX6, PREP, PRKAR1A, PRMT1, PROS1, PRSS23, PSAP, PSAT1, PSMA1, PSMA2, PSMA4, PSMA5, PSMA7, PSMB1, PSMB2, PSMB3, PSMB4, PSMB6, PSMB8, PSMC1, PSMC2, PSMC3, PSMC5, PSMD11, PSMD12, PSMD14, PSMD2, PSMD7, PSME1, PTGDS, PTGR1, PTK7, PTN, PTPRG, PTX3, PVR, PXDN, PYGB, PYGL, QPCT, QSOX1, RAB1A, RAB7A, RAC1, RALGAPB, RANBP3, RARRES1, RARS1, RBBP4, RBMX, RBP1, RDX, RELA, RGMB, RNH1, RNPEP, RO60, ROBO1, RPL11, RPL19, RPL22, RPL23A, RPL29, RPL5, RPL6, RPL7, RPL8, RPL9, RPLP0, RPS2, RPS27A, RPS28, RPS3, RPS8, RPSA, RRAS, RRBP1, RTN4, SAE1, SCRN1, SDC1, SDF4, SEC13, SEC22B, SEC23A, SEC24C, SEC31A, SELENBP1, SEMA3C, SEMA7A, SEPTIN9, SERBP1, SERPINA1, SERPINA3, SERPINB6, SERPINB7, SERPINC1, SERPINE1, SERPINE2, SERPINF1, SERPING1, SERPINH1, SERPINI1, SET, SFRP1, SFRP2, SFRP4, SGSH, SH3BGRL, SHFL, SIAE, SLC22A10, SLC38A10, SLC39A10, SND1, SNED1, SOD1, SOD2, SOD3, SORD, SPARC, SPOCK1, SPTAN1, SRGN, SRPX, SRPX2, SRSF1, SRSF7, SSB, SSC5D, ST3GAL1, STAT1, STAT3, STC1, STC2, STON2, SUB1, SULF1, SULF2, SYNCRIP, TAF15, TAGLN, TAGLN2, TARS1, TCEAL3, TCP1, TENM3, TES, TFPI, TFPI2, TFRC, TGFB1, TGFB2, TGFBI, TGM2, THBS1, THBS2, THBS3, TIMP1, TIMP2, TIMP3, TKT, TLN1, TMEM106B, TMEM132A, TNC, TNFAIP2, TNFAIP6, TNFRSF1A, TOP1, TPI1, TPM3, TPM4, TPP1, TPP2, TPT1, TRAP1, TRHDE, TRIM21, TRIM28, TUBA1A, TUBA1B, TUBB, TUBB2A, TUBB3, TUBB4A, TXN, TXNDC5, TXNL1, TXNRD1, TYMP, U2AF2, UBA1, UGDH, UGP2, USP14, USP5, USP9X, VASN, VAT1, VCAM1, VCAN, VCL, VCP, VEGFA, VEGFC, VIM, VN1R5, VPS26A, VPS35, VTN, VWA1, WARS1, WDR1, WNT5A, XPNPEP1, XPO6, XRCC5, XRCC6, YBX1, YWHAQ, ZNF438, ZYX
